Paper: PMC11009816
Source: Rummagene, which extracts columns of genes from supplementary tables. Genes are given as human symbols even where the study used another organism, and not in the table's order.

Column: tcr-13-03-1268.nxml-Table_1-Gene_symbol
Genes (10): CDKN2A DLAT DLD FDX1 GLS LIAS LIPT1 MTF1 PDHA1 PDHB
